Paper: PMC5341295
Source: Rummagene, which extracts columns of genes from supplementary tables. Genes are given as human symbols even where the study used another organism, and not in the table's order.

Column: oncotarget-07-84439-s002.xlsx-Sheet1-Supplemental_Table_2_Sequences_for_Human_Candidiate_Cisplatin_Resistance_RNAi_Library
Genes (52): FANCE, DUSP1, EFNA2, NDRG2, PARP2, UCP2, MEN1, KAT5, CCR7, ARL2, POU3F1, MUS81, NR1I2, BAD, CCS, GSTA1, CTTN, ABCB1, UCP3, GSTP1, APEX1, STC1, CXCR4, HMGN2, CSNK2A2, PSMB5, FANCG, AURKA, XRCC3, RRM1, IL17A, CDCA5, PARP1, TXN, BRCA2, SOX2, DUSP4, STAT3, HMGA2, KCNH2, RELA, CSNK2A1, NR1H4, SRPK1, BCAS1, G2E3, BRIP1, HNRNPC, GSTA2, NANOS2, POU5F1, TNFRSF21
